Source: Rummagene, which extracts columns of genes from supplementary tables. Genes are given as human symbols even where the study used another organism, and not in the table's order.

Genes (29): ACTN1 ALDOC CDV3 COL6A3 COX6C DBI DSTN DYNLRB1 EDF1 EIF4H HCLS1 HDGFL1 HSPA8 HSPA9 LDHB NHERF1 PGAM1 PRDX1 RPS12 RPS21 SOD1 SYNPO2 TAGLN TMSB15B TMSB4X TPI1 TST VDAC2 YBX1
Column: main.nxml--Gene_nam
Caption: different abundances between the high- and low-FE groups based on P value < 0.05 (**Table 2**)  List of 40 DAPs between the high- and low-FE groupsHSPA9PRDX1HSPA8ACTN1VDAC2LOC425049; TUBA3ECOX6CTAGLNRCJMB04_3m23; VAPADSTNCOL6A3PGAM1TPI1LDHBRPS12RCJMB04_14f6ALDOCATP5PF; ATP5JATP5PD; ATP5HCDV3ARBPLOC107056441; CORO1BEDF1TMSB4XISG12(2) IF16SLC9A3R1H2B-ISOD1TMSB15BRPS21EIF4HKHSRP FUBP2 ZPB2HDGFL1HCLS1TSTSYNPO2DYNLRB1DBIYBX1ATP5PD;ATP5D

Paper: PMC8987610
